Source: Rummagene, which extracts columns of genes from supplementary tables. Genes are given as human symbols even where the study used another organism, and not in the table's order.

Genes (41): MDC1, CHEK1, PNKP, CDC25A, CHEK2, CDK7, RAD9A, RAD18, BRCA1, APEX1, H2AX, BLM, PPP1R15A, ATR, CDC25C, BARD1, ABL1, XPA, DDIT3, OGG1, TP53, ATRIP, MBD4, RBBP8, BAX, CDKN1A, ERCC1, GADD45G, CIB1, ATM, REV1, GADD45A, SIRT1, PRKDC, CRY1, CSNK2A2, RAD51B, HUS1, BRIP1, BBC3, ATRX
Column: cdr-8-51-SupplementaryMaterials.pdf-0-Gene_name

Genes (42): FANCG, SUMO1, RNF168, MCPH1, MLH1, XPC, SMC1A, MSH3, MAPK12, MSH2, MRE11, TP73, ERCC2, PMS2, XRCC6, TP53BP1, RAD21, NTHL1, FANCA, RAD50, TOPBP1, RAD51, XRCC2, MPG, NBN, XRCC1, LIG1, EXO1, DDB2, RAD17, FEN1, UNG, PPM1D, RPA1, FANCD2, RAD1, PCNA, PMS1, MLH3, XRCC3, RNF8, PARP1
Column: cdr-8-51-SupplementaryMaterials.pdf-1-DDB1

Genes (41): CDC25C, SIRT1, MCPH1, CDKN1A, MDC1, TP73, MSH3, MAPK12, CDC25A, CIB1, DDIT3, ABL1, EXO1, RBBP8, MSH2, ATRX, MLH1, FANCA, ATRIP, NTHL1, BARD1, PPP1R15A, GADD45G, MPG, DDB1, MRE11, PMS2, CHEK2, ERCC2, APEX1, BAX, BRIP1, GADD45A, REV1, BRCA1, CHEK1, FANCD2, CDK7, DDB2, BLM, MLH3
Column: cdr-8-51-SupplementaryMaterials.pdf-2-Gene_name

Genes (42): RAD9A, SUMO1, UNG, RAD51B, BBC3, XRCC2, XRCC3, RAD18, TP53, RAD51, PARP1, RNF168, RPA1, CSNK2A2, MBD4, RAD50, LIG1, ATM, XRCC6, PNKP, PPM1D, PCNA, RAD21, XPA, FANCG, RAD1, ERCC1, XPC, TOPBP1, FEN1, PRKDC, XRCC1, ATR, TP53BP1, H2AX, NBN, HUS1, CRY1, RNF8, RAD17, PMS1, SMC1A
Column: cdr-8-51-SupplementaryMaterials.pdf-3-OGG1

Genes (41): FANCD2, BLM, OGG1, MSH3, FANCA, APEX1, REV1, SIRT1, MPG, DDB2, UNG, RAD50, CDK7, MSH2, DDB1, MCPH1, SUMO1, CHEK1, RAD18, ABL1, ERCC2, H2AX, CDC25C, NBN, CDKN1A, TOPBP1, MLH1, RNF8, EXO1, HUS1, RAD17, TP53BP1, TP53, XRCC2, MRE11, BRIP1, ATM, PCNA, FANCG, TP73, MBD4
Column: cdr-8-51-SupplementaryMaterials.pdf-4-Gene_name

Genes (42): PRKDC, PARP1, NTHL1, RNF168, ATRIP, MAPK12, SMC1A, LIG1, CHEK2, MLH3, RAD51B, BRCA1, XRCC6, CRY1, DDIT3, GADD45G, ATR, CDC25A, RPA1, BARD1, XPA, CSNK2A2, CIB1, RAD1, PMS2, PPM1D, BAX, RAD51, BBC3, GADD45A, RAD9A, RBBP8, XPC, MDC1, ATRX, PMS1, PNKP, PPP1R15A, FEN1, ERCC1, XRCC1, XRCC3
Column: cdr-8-51-SupplementaryMaterials.pdf-5-RAD21

Paper: PMC12539214
